Source: Rummagene, which extracts columns of genes from supplementary tables. Genes are given as human symbols even where the study used another organism, and not in the table's order.

Genes (20): CLEC16A, IL7R, INS, ITGB7, NRP1, ORMDL3, PRKCQ, PRKD2, PTPN2, PTPN22, RGS1, SH2B3, SIRPG, SKAP2, SMARCE1, STAT4, TAGAP, TNFAIP3, TYK2, UBASH3A
Column: 41598_2021_98460_MOESM1_ESM.docx-0-Type_1_diabetes_genes
Caption: autoantibody status, family history of DM and associated clinical features. The 74 patients and **1**  Supplementary Information

Genes (20): C1QTNF6, CD69, COBL, CTLA4, CTRB1, CTSH, CYP27B1, DLK1, ERBB3, FUT2, GAB3, GLIS3, IFIH1, IKZF1, IL10, IL18RAP, IL2, IL21, IL27, IL2RA
Column: 41598_2021_98460_MOESM1_ESM.docx-0-Type_1_diabetes_genes_1
Caption: autoantibody status, family history of DM and associated clinical features. The 74 patients and **1**  Supplementary Information

Genes (9): AFF3, BACH2, BAD, C1QTNF6, CCR5, CCR7, CD226, CENPW, RNLS
Column: 41598_2021_98460_MOESM1_ESM.docx-0-Type_1_diabetes_genes_2
Caption: autoantibody status, family history of DM and associated clinical features. The 74 patients and **1**  Supplementary Information

Genes (17): ARHGEF38, BANK1, COBL, DDIT4L, GLIS3, GSTCD, IFIH1, IKZF1, IL18RAP, NPNT, PPA2, PTPN22, SKAP2, SLC9B1, STAT4, TET2, TNFAIP3
Column: 41598_2021_Article_98460.nxml--Gene
Caption: considered to be enriched in patients and potentially causal. 6 variants in 4 genes-GSTCD, SKAP**2**  Variants observed in genes known to be associated with type 1 diabetes mellitus present in our cohortGSTCDSKAP2SLC9B1BANK1Variants in < 5% of cohortPTPN22IL18RAPIFIH1STAT4DDIT4LTET2PPA2ARHGEF38NPNTTNFAIP3COBLIKZF1GLIS3

Paper: PMC8460652
